Gene lists read by software from the paper's tables and supplementary files (Rummagene). Names were converted to human gene symbols, whatever the organism studied; row order is not kept.

Genes (10): PTEN, IDH1, PIK3CA, RET, NTRK3, KIT, FGFR2, MET, ERBB2, MAP2K1
Column: mmc10.pdf-0-MGTO_s_biomarkers

Paper: PMC11979463
